Source: Rummagene, which extracts columns of genes from supplementary tables. Genes are given as human symbols even where the study used another organism, and not in the table's order.

Genes (36): BAG6 BICC1 BLK CACNA1I CACNG4 CAPN9 CCDC88C CD200 CDK14 CLMP CLTCL1 CSMD1 CYP2C19 DDR2 DISC1 DOCK8 EPB41L4B GAB2 MSRA NARS2 NTRK3 PID1 PLEKHG1 PRB3 PSD3 REC8 SGCZ SLC2A12 SLC44A5 SVIL TBC1D12 TBCD TNKS TRPC4 TRPM3 UNC13C
Column: tp201576a.nxml--Gene_networks

Paper: PMC4490286
